Paper: PMC12232736 (part 2 of 2)
Source: Rummagene, which extracts columns of genes from supplementary tables. Genes are given as human symbols even where the study used another organism, and not in the table's order.

Column: 40035_2025_496_MOESM3_ESM.xlsx-S4A_Peptide-Gene
Genes (857): A1BG, A2M, ABI3BP, ACAN, ACE, ACHE, ACTB, ACTG1, ADA2, ADAM11, ADAM22, ADAM23, ADAMDEC1, ADAMTS4, ADAMTSL2, ADAMTSL3, ADGRB1, ADGRB2, ADGRF5, ADGRL1, ADGRL3, AEBP1, AFM, AGA, AGRN, AGT, AHSG, ALAD, ALCAM, ALDH1A1, ALDOA, ALDOC, AMBP, ANG, ANGPTL2, ANO3, ANP32A, ANXA11, APLP1, APLP2, APOB, APOD, APOE, APOH, APOM, APP, ARHGAP27, ARHGEF28, ART3, ASH1L, ASPH, ASRGL1, ATG2A, ATP10A, ATP1B1, ATRN, AXL, AZGP1, B2M, B3GALNT1, B3GNT2, B4GAT1, BAMBI, BCAM, BCAN, BCAT1, BGN, BIRC7, BLCAP, BLMH, BLVRB, BPNT2, BSG, BST1, BTD, C11orf52, C16orf89, C1GALT1, C1QA, C1QB, C1QC, C1QL1, C1QTNF3, C1QTNF5, C1R, C1RL, C1S, C2, C3, C4A, C4BPA, C4BPB, C5, C6, C7, C8A, C8B, C8G, C9, CA4, CACHD1, CACNA2D1, CACNA2D3, CADM1, CADM2, CADM3, CADM4, CALR, CAMK2A, CAMK2B, CAMK2G, CANT1, CANX, CAT, CBLN4, CBR1, CBR3, CCL14, CCL16, CCN2, CCN3, CD14, CD163, CD200, CD248, CD300A, CD44, CD48, CD55, CD74, CD93, CDH2, CELSR2, CELSR3, CEMIP, CFAP44, CFD, CFH, CFHR1, CFHR2, CFI, CFL1, CFP, CHADL, CHGA, CHGB, CHI3L1, CHI3L2, CHIT1, CHL1, CHRD, CHRDL1, CHST1, CHST15, CHST3, CKB, CLDND1, CLEC10A, CLEC3B, CLIC1, CLIC4, CLN5, CLSTN1, CLSTN2, CLSTN3, CLU, CLUL1, CNDP1, CNPY3, CNTFR, CNTN1, CNTN2, CNTN3, CNTN4, CNTN6, CNTNAP2, CNTNAP3, COL11A1, COL15A1, COL16A1, COL18A1, COL1A1, COL1A2, COL21A1, COL3A1, COL4A1, COL4A2, COL5A2, COL6A1, COL6A2, COL6A3, COMP, COTL1, CP, CPB1, CPB2, CPD, CPE, CPN1, CPN2, CPQ, CPSF4, CPVL, CRB2, CRELD1, CRISP3, CRTAC1, CSF1, CSF1R, CSF2RA, CST3, CST6, CTBS, CTSA, CTSB, CTSC, CTSD, CTSH, CTSL, CTSS, CTSZ, CUL3, CXADR, CXCL10, CXCL16, DAG1, DBH, DCBLD2, DCC, DCN, DDAH1, DDR1, DDR2, DGCR2, DGKQ, DIPK1B, DKK3, DLD, DLK2, DNAJC7, DNASE2, DNER, DOCK6, DPH7, DPP3, DPP6, DPP7, DPT, DPYSL2, DSC2, DSG1, DSP, DSTN, DTX3L, DYNLL2, ECM1, EFEMP1, EFEMP2, EFNB1, EFNB3, EGFR, ENDOD1, ENO1, ENO2, ENOPH1, ENPP2, EPCAM, EPDR1, EPG5, EPHA4, EPHA5, EPHA7, EPHB2, EPHB4, EPHB6, ERAP1, ERBB4, ERP44, ERVMER34-1, ESAM, ESD, EXT1, EXTL2, EYS, F10, F11, F12, F13B, F2, F5, F9, FABP5, FAH, FAM3A, FAM3C, FAT2, FBLN1, FBLN2, FBLN5, FBLN7, FBN1, FBN2, FBXO10, FCER2, FCGBP, FCGR3B, FETUB, FGA, FGFR1, FGFR2, FGG, FKBP1A, FLNA, FLNC, FMOD, FN1, FOLR1, FOLR2, FREM2, FRRS1L, FRZB, FSCN1, FSTL1, FSTL3, FSTL4, FUCA2, FZD9, GAK, GALNT1, GALNT10, GALNT13, GALNT18, GALNT2, GALNT6, GALNT7, GALNT9, GAPDH, GAS1, GAS6, GBF1, GC, GDA, GDI1, GDI2, GFRA1, GFRA2, GFRA3, GGCT, GINM1, GJE1, GLG1, GLOD4, GM2A, GMFB, GNPTAB, GNPTG, GNS, GOLM1, GORASP1, GOT1, GOT2, GPC1, GPX3, GRB2, GRIA4, GRN, GSN, GSTO1, GSTP1, HABP2, HAPLN4, HAVCR2, HBA1, HBB, HBD, HBE1, HDHD2, HEXA, HEXB, HGFAC, HK1, HLA-A, HLA-B, HLA-C, HLA-DRA, HPRT1, HPX, HRG, HS6ST3, HSP90AA1, HSPA12A, HSPA1B, HSPA8, HSPG2, HTRA1, HYOU1, ICAM1, ICAM5, ICOSLG, IDS, IFI30, IFIH1, IFNAR2, IGF2, IGF2R, IGFALS, IGFBP2, IGFBP3, IGFBP4, IGFBP5, IGFBP6, IGFBP7, IGLON5, IGSF21, IGSF8, IL10RB, IL1RAP, IL6ST, IMPA1, ISLR, ISLR2, ITGA1, ITGBL1, ITIH1, ITIH2, ITIH4, ITIH5, JAG1, JAM2, JAM3, JCHAIN, KCNK15, KCTD7, KIAA1328, KIT, KLK11, KLK6, KLK7, KLKB1, KMT2C, KNG1, KPRP, KRTAP12-3, KRTAP12-4, KRTAP3-2, KRTAP4-11, KRTAP4-7, KSR2, L1CAM, LAMA2, LAMA4, LAMA5, LAMB1, LAMB2, LAMC1, LAMC3, LAMP2, LAMP5, LAYN, LCAT, LCE3A, LCP1, LDHA, LDLR, LFNG, LGALS1, LGALS3BP, LGI1, LGMN, LILRA2, LILRB1, LINGO1, LINGO3, LMAN1, LMAN2, LMO4, LRFN2, LRP1, LRP11, LRP1B, LRP8, LRRN1, LSAMP, LTA4H, LTBP1, LTBP2, LTBP3, LTBP4, LTF, LUM, LY6H, LY75, LY96, LYNX1, LYZ, LYZL2, MAN1A1, MAN2A1, MAN2A2, MANBA, MANSC1, MARCO, MASP1, MASP2, MATN2, MAZ, MCAM, MDGA1, MDH1, MDH2, MED16, MEGF10, MEGF6, MEGF8, MEGF9, METRNL, MEX3C, MFAP4, MFGE8, MFRP, MIA, MIA3, MIF, MINPP1, MLEC, MMP17, MMP2, MMP9, MMRN2, MOG, MRC1, MRC2, MST1, MSTN, MT1H, MT1HL1, MTUS1, MXRA8, MYOC, NAGA, NAXE, NBL1, NCAM1, NCAM2, NCAN, NDRG2, NDRG4, NDST1, NDUFB10, NEBL, NECAB3, NECTIN1, NECTIN2, NEGR1, NELL2, NEO1, NETO1, NEU3, NFASC, NGFR, NID1, NID2, NLGN2, NLRC4, NOTCH1, NOTCH2, NOTCH3, NPC2, NPTX1, NPTX2, NPTXR, NRCAM, NRN1, NRP2, NRXN1, NRXN2, NRXN3, NTM, NTNG1, NTRK2, NTRK3, NUTF2, OAF, OGN, OLFML1, OLFML3, OMD, OMG, OPCML, OSMR, PAM, PAPLN, PAPPA2, PARK7, PCDH1, PCDH10, PCDH17, PCDH8, PCDHGC5, PCMT1, PCOLCE, PCSK2, PCSK9, PCYOX1, PDCD2, PDGFC, PDXP, PDZRN3, PEBP1, PEPD, PGAM1, PGD, PGK1, PGLYRP1, PGLYRP2, PGM1, PI16, PIBF1, PIK3IP1, PILRA, PIP4P1, PKM, PLA2G15, PLA2G1B, PLAUR, PLBD2, PLD3, PLEKHF1, PLG, PLOD1, PLOD3, PLTP, PLXDC1, PLXDC2, PLXNA2, PLXNB1, PLXNB2, PLXNB3, PLXNC1, PNOC, PODXL2, POLR2J3, POMC, POMGNT1, PON1, PPIA, PPIC, PPIP5K1, PPP4R1, PPP5C, PRAMEF9, PRCP, PRDX1, PRDX2, PRDX6, PRG4, PRKCSH, PRNP, PROC, PROCR, PROS1, PRXL2B, PSAP, PSAT1, PTGDS, PTK7, PTPRC, PTPRD, PTPRF, PTPRG, PTPRK, PTPRS, PTPRT, PTPRZ1, QDPR, QNG1, QPCT, QSOX1, QSOX2, R3HDML, RARRES2, RBAK-RBAKDN, RBP4, RC3H2, REG1B, RELN, RGMA, RGMB, RIDA, RNASE1, RNASE2, RNASE4, RNASE6, RNASET2, RNF14, RNF34, RNH1, ROBO1, ROBO2, ROBO4, RSKR, RTN4R, RTN4RL1, RTN4RL2, RUMY4, S100A8, SCARF1, SCARF2, SCN2B, SCRG1, SCUBE1, SCUBE2, SELE, SELENBP1, SELENOP, SELL, SEMA3C, SEMA3F, SEMA3G, SEMA4B, SEMA4C, SEMA4D, SEMA4G, SEMA6A, SEMA6B, SEMA6C, SEMA6D, SEMA7A, SERPINA3, SERPINB6, SERPINC1, SERPIND1, SERPINE2, SERPINF1, SERPINF2, SERPING1, SEZ6, SEZ6L, SEZ6L2, SFRP2, SFRP4, SGCE, SGSH, SHBG, SHISA7, SIAE, SIGLEC9, SIRPA, SLC39A10, SLC3A2, SLC9A2, SLITRK1, SLITRK4, SLITRK5, SLPI, SMOC1, SNED1, SOD1, SOD3, SORCS1, SORL1, SORT1, SPARC, SPARCL1, SPATA2, SPINK6, SPINT1, SPINT2, SPOCK1, SPOCK2, SPOCK3, SPON1, SPRING1, SSC5D, STC1, STC2, STIL, STXBP2, SUOX, SUSD5, SVEP1, SYCP1, TAFA1, TAFA2, TAFA5, TAGLN, TALDO1, TAS2R38, TATDN1, TCN2, TENM2, TES, TF, TGFBI, THAP3, THBS2, THBS4, THY1, TIE1, TIMP1, TIMP2, TIMP3, TM9SF3, TMEM132A, TMEM132B, TMEM132C, TMEM132D, TMEM132E, TMEM175, TMEM59L, TNFRSF1A, TNFRSF1B, TNFRSF21, TNFRSF4, TNXB, TPI1, TRAF3, TRIP4, TRPM3, TRPV6, TTR, TXN, TXNDC15, TXNDC17, TXNDC5, TYRO3, ULBP2, UNC5C, UNC5D, VCAM1, VCAN, VCL, VLDLR, VNN1, VSIG4, VSTM2A, VSTM2B, VTN, VWA3B, VWC2, VWF, WFDC1, WFDC2, WFDC3, WFIKKN2, WIF1, WNT10B, WNT2, WNT4, XXYLT1, YWHAE, ZDHHC7, ZFYVE26, ZMYND19, ZNF517, ZNF736, ZPBP2

Column: 40035_2025_496_MOESM3_ESM.xlsx-S4B_Stats_NEM_Only-Gene
Genes (202): ADAM22, ADGRL1, ADGRL3, AEBP1, AFM, ALCAM, ALDOC, AMBP, APLP1, APLP2, APOH, APP, ART3, ATRN, AXL, B4GAT1, BCAN, BPNT2, BSG, BTD, C1QA, C1QB, C1QC, C1R, C1RL, C1S, C2, C3, C4A, C4BPA, C5, C6, C7, C8A, C8B, C9, CADM1, CADM3, CALR, CBLN4, CD14, CD163, CD248, CFD, CFH, CFI, CHGB, CHI3L1, CHL1, CLEC3B, CLSTN1, CLU, CNTFR, CNTNAP2, COL18A1, COL1A1, COL1A2, COL6A1, CPB2, CPE, CPN1, CPN2, CSF1R, CTSB, CTSD, DAG1, DDR1, DKK3, DNER, DPP7, DSG1, ECM1, EFEMP1, ENPP2, EPDR1, EPHA4, EXTL2, F10, F12, F13B, F2, F5, FBLN1, FBLN2, FBN1, FCGBP, FGFR2, FMOD, FN1, FSTL1, FSTL4, GALNT2, GALNT7, GAS6, GC, GDI1, GNPTG, GPC1, HEXB, HGFAC, HPX, HRG, HS6ST3, HSPG2, HTRA1, ICAM5, IDS, IGF2, IGFALS, IGFBP3, IL1RAP, IL6ST, ITIH1, KLK6, KLKB1, KNG1, L1CAM, LAMA2, LAMB1, LAMC1, LAMP2, LCAT, LRP1, LTBP4, LUM, LYZ, MANBA, MASP1, MCAM, MEGF8, MINPP1, MMP2, MOG, MRC1, MRC2, MST1, NCAM2, NCAN, NEGR1, NELL2, NEO1, NID1, NPC2, NPTX1, NPTX2, NPTXR, NRCAM, NRXN1, NRXN3, OAF, OLFML3, OMD, PAM, PCOLCE, PI16, PLG, PLTP, PLXNB1, PLXNB2, POMGNT1, PON1, PRDX1, PRNP, PROC, PROS1, PSAP, PTGDS, PTPRD, PTPRF, QSOX1, RBP4, RELN, RGMA, RNASE2, RNASET2, SELENOP, SELL, SEMA4B, SEMA6A, SEMA7A, SEZ6, SEZ6L, SGCE, SIAE, SIRPA, SOD1, SOD3, SPARC, SPARCL1, SPOCK1, SPON1, SUSD5, SYCP1, THBS2, TIMP1, TIMP2, TTR, VCAM1, VCAN, VSTM2A, VTN, WFIKKN2

Column: 40035_2025_496_MOESM3_ESM.xlsx-S4C_Stats_IAM_Only-Gene
Genes (38): ADA2, ADGRL1, ALDOA, ALDOC, APOH, BLMH, C6, CACNA2D1, CANT1, CNTN1, COMP, DSC2, FAT2, FCGBP, GALNT1, GALNT10, GDA, HYOU1, IMPA1, ITIH5, KLK11, LINGO1, LTBP4, MAN2A1, MLEC, MMRN2, NRXN2, NRXN3, PCDH17, PGLYRP2, PPIA, PSAP, SLITRK1, TAGLN, TALDO1, THBS2, TIMP2, TMEM132A

Column: 40035_2025_496_MOESM3_ESM.xlsx-S4D_Both_NEM_IAM-Gene; 40035_2025_496_MOESM3_ESM.xlsx-S4E_Stats_NEM_IAM-Gene
Genes (142): A1BG, ADGRL1, AFM, AGT, AHSG, ALCAM, ALDOA, AMBP, APLP1, APLP2, APOD, APOE, APOH, APP, ATRN, AZGP1, B2M, B4GAT1, BCAN, C1R, C1S, C2, C4A, C5, C7, C8A, C9, CACNA2D1, CADM1, CADM3, CADM4, CD14, CD163, CD44, CFH, CFI, CHI3L1, CHL1, CLSTN1, CLU, CNDP1, CNTN1, CNTN2, COL1A1, COL3A1, COL6A1, CP, CPB2, CRTAC1, CSF1R, CST3, CTSD, CTSL, DAG1, DKK3, DPP7, ECM1, EFEMP1, ENDOD1, ENO2, ENPP2, F12, F2, FAM3C, FBLN1, FCGBP, FN1, FSTL4, GAPDH, GC, GM2A, GOT1, GRIA4, HPX, HRG, IDS, IGFBP6, IGFBP7, IGLON5, IGSF8, IL6ST, ISLR, ITIH1, ITIH2, KLK6, KNG1, LGALS3BP, LSAMP, MAN1A1, MASP1, MCAM, MDH1, MEGF8, MMP2, MOG, NCAM1, NCAM2, NCAN, NEGR1, NELL2, NEO1, NPC2, NPTX1, NRCAM, NTM, NTRK2, OMG, OPCML, PCOLCE, PEBP1, PGLYRP2, PI16, PKM, PLG, PRKCSH, PRNP, PTGDS, QDPR, RARRES2, RBP4, RGMB, RTN4R, RTN4RL2, SELENBP1, SEMA7A, SERPINA3, SERPINC1, SERPINF2, SERPING1, SEZ6L, SEZ6L2, SIRPA, SOD1, SPARC, SPARCL1, SPON1, THY1, TIMP1, TPI1, VSTM2B, VTN, WFIKKN2

Column: 40035_2025_496_MOESM3_ESM.xlsx-S4F_O3_O2-Gene
Genes (341): ABHD17A, ABL1, ABLIM1, ACACB, ACP1, ADAM23, ADAM28, ADGRL1, AEN, AHSG, AIG1, AMIGO1, ANKRD11, ANKRD27, ANO3, APOE, APOH, APTX, AR, ARAP2, ARHGEF28, ARL13A, ARSD, ASH1L, ASMTL, ASPSCR1, ATAD2, ATP6V0E1, ATRN, AZIN1, B4GAT1, BCAT1, BDNF, BICC1, BIRC2, BIRC7, BMP6, BNC2, BTC, C1R, C22orf42, C4A, C7, CABP1, CALCOCO2, CBLL1, CBR1, CCDC24, CCN3, CCN5, CCS, CD14, CDC7, CDH18, CDKAL1, CFB, CFH, CHADL, CHM, CLDND1, CLIP1, CNDP1, CORIN, COX6B2, CP, CPM, CPSF4, CRB2, CRTAC1, CST3, CTCF, CYP2C8, DCLK3, DCUN1D4, DEFB136, DGKQ, DIPK2B, DKK2, DNAH14, DNMT1, DPH7, DUS1L, EFEMP1, EFEMP2, EFNA5, EPCAM, EPG5, EPPIN, ERBB2, ESM1, EYS, EZH2, F10, F2, F5, FAM120B, FANCA, FASN, FASTKD2, FBN2, FBXO40, FHL5, FIS1, FN1, FSD2, GAK, GBF1, GC, GLIPR1, GORASP1, GRN, GSG1, HABP2, HBB, HPX, HRG, HTRA4, IFT122, IGF1R, IGFBP6, IGFBP7, IL10RB, IL17REL, IL4R, INSR, ITGB1, ITGB6, ITGBL1, JAK3, KCNN4, KCP, KCTD7, KDM5A, KIAA1958, KRTAP1-3, KRTAP10-10, KRTAP10-6, KRTAP12-4, KRTAP15-1, KRTAP3-2, KRTAP4-11, KRTAP4-7, KRTAP4-8, KRTAP5-4, KRTAP5-9, KRTAP9-4, KRTCAP3, LCE2A, LCE3A, LDHB, LGI1, LHX1, LMO4, LMTK3, LPP, LRRTM1, LRRTM2, LTBP2, LYPD6, LYZL1, MAN2B1, MAP6D1, MARCHF2, MATN2, MAZ, MCAM, MED16, MEGF11, MEGF6, MET, MEX3C, MGME1, MGRN1, MT1F, MT1H, MT1HL1, MTERF4, MUC13, MUC3B, MYT1L, NANS, NBEAL1, NBL1, NCAM1, NDRG1, NECAB3, NELL1, NEO1, NFX1, NFXL1, NLRP9, NOD1, NOTCH4, NPC2, NSD3, NTRK2, OMD, OMG, OSGIN2, PALM, PAMR1, PAPPA2, PAQR3, PCSK5, PCSK6, PDCD2, PDE7A, PEBP1, PGBD3, PHF6, PI4KA, PIAS1, PIGT, PKM, PLA2G1B, PLA2G2F, PLEKHF1, POLG2, PPP4R1, PRAMEF9, PRKRA, PRNP, PRR9, PRSS35, PRXL2B, PSMC2, PSMC3, PTGDS, QDPR, R3HDML, RAD17, RARRES2, RASGRP2, RBAK-RBAKDN, RBM19, RBSN, RELT, RFPL3, RMND5B, RNASE1, RNF114, RNF14, RNF34, RNF7, RPS12, RUMY4, S1PR4, SAMD11, SCARF1, SCRG1, SCYGR2, SELE, SELENBP1, SERINC3, SERPINA3, SERPINF1, SETD6, SGSH, SIAH1, SIK3, SIRPA, SLC24A5, SLC38A9, SLC44A1, SLC44A4, SOD1, SOFU1, SP6, SPARCL1, SPATA2, SPRED1, SPRR2F, SRD5A1, STXBP2, SUV39H1, SVEP1, SYNE1, TAFA3, TAS1R2, TAS2R38, TBC1D3F, TDRD15, TEKT2, TENT4A, TES, THAP1, THAP3, THAP6, THEM5, THY1, TMEM14B, TMEM185A, TMEM52, TMEM79, TMIE, TNFRSF4, TNFRSF8, TNXB, TOPBP1, TRAF3, TRAF7, TRAPPC12, TRDMT1, TRIM27, TRIM36, TRIM46, TRIM61, TRIM65, TRIM9, TRIP4, TRPC3, TRPM4, TRPV6, TSEN2, TSPOAP1, TYR, USP4, VAPB, VAV1, VEGFA, VEGFC, VPS25, WDR76, WFDC3, WIF1, WNT10B, WNT2, YES1, YJU2, YWHAZ, ZFP36, ZGRF1, ZMYND12, ZNF222, ZNF385D, ZNF416, ZNF587, ZNF83, ZNF875, ZNFX1, ZPBP2

Column: 40035_2025_496_MOESM3_ESM.xlsx-S4G_Stats-Gene
Genes (88): ABL1, ABLIM1, AEN, ANKRD27, APOE, APTX, AR, ARHGEF28, ARL13A, ASMTL, ATRN, BCAT1, BMP6, BNC2, C22orf42, CCS, CDKAL1, CFB, CFH, CHADL, CP, CRB2, CTCF, DCUN1D4, DNMT1, EPPIN, ERBB2, ESM1, EZH2, FASTKD2, FBXO40, FSD2, GC, GSG1, HPX, IL10RB, ITGB6, ITGBL1, KRTAP1-3, KRTAP5-9, LHX1, LMO4, LMTK3, MAZ, MED16, MET, MT1HL1, NANS, NFX1, NSD3, OSGIN2, PHF6, PIAS1, PLA2G1B, PLEKHF1, PRXL2B, PSMC2, PTGDS, QDPR, RBAK-RBAKDN, RBM19, RBSN, RPS12, RUMY4, SELE, SELENBP1, SERPINA3, SLC44A1, SLC44A4, SPRR2F, STXBP2, SVEP1, TAS1R2, TDRD15, TES, TNFRSF8, TOPBP1, TRAF7, TRAPPC12, TRPC3, TSEN2, TSPOAP1, TYR, VEGFA, WFDC3, YES1, ZFP36, ZNFX1

Column: 40035_2025_496_MOESM5_ESM.xlsx-S7C_Significant_correlations-Gene_Other
Genes (9): CBR1, CFD, CFH, CHIT1, FCGR3A, PGK1, PKM, SERPINA3, VGF
